Paper: PMC12128336 (part 1 of 7)
Source: Rummagene, which extracts columns of genes from supplementary tables. Genes are given as human symbols even where the study used another organism, and not in the table's order.

Column: 44342_2025_Article_46.nxml-Table_2-Unnamed_0
Genes (10): CDK1, FBXL7, IKZF1, JAM3, KIF11, MPDZ, MSRB3, PPP1R12A, SPART, ZEB1

Column: 44342_2025_46_MOESM2_ESM.xlsx-Supp_Table2A-Unnamed_3
Genes (2344): A1CF, A4GALT, AAK1, ABCA9, ABCC3, ABCC9, ABCE1, ABHD10, ABHD14B, ABHD17A, ABHD17C, ABI2, ABI3, ABR, ABRACL, ABT1, ACADS, ACAP1, ACOX1, ACP5, ACSF2, ACSL5, ACTA2, ACTG2, ACTL6A, ACTN1, ACTN4, ACTR10, ACTR2, ACVR1B, ACVRL1, ACY1, ADAM11, ADAMTS1, ADAMTSL3, ADAR, ADARB1, ADCK5, ADCY2, ADCY6, ADGRA2, ADGRB3, ADGRD1, ADGRF5, ADGRL2, ADH5, ADIPOQ, ADSL, AEBP1, AEBP2, AFF1, AFF4, AGAP2, AGTR1, AHCYL2, AHDC1, AHNAK2, AIDA, AIF1, AIFM1, AIFM3, AK2, AKAP11, AKAP12, AKAP13, AKAP19, AKR1A1, AKT3, ALDH18A1, ALG14, ALG5, ALKBH7, ALMS1, AMBRA1, AMIGO2, AMOTL1, ANAPC11, ANAPC16, ANK2, ANKRD11, ANKRD35, ANKRD49, ANKRD52, ANKS1B, ANKS4B, ANO10, ANO6, ANTXR2, ANXA1, ANXA2, ANXA6, AOC3, AP1M2, AP1S2, AP3D1, APBB1, APBB1IP, APC, APEH, APEX1, APEX2, APH1A, APLP1, APOL1, APOL2, APOL6, APOLD1, APPL2, AQP9, AREL1, ARF5, ARGLU1, ARHGAP10, ARHGAP11A, ARHGAP25, ARHGAP27, ARHGAP29, ARHGAP30, ARHGAP32, ARHGAP35, ARHGAP44, ARHGAP8, ARHGAP9, ARHGDIA, ARHGDIB, ARHGEF11, ARHGEF12, ARHGEF15, ARHGEF16, ARHGEF17, ARHGEF18, ARHGEF25, ARHGEF26, ARHGEF4, ARHGEF6, ARID1A, ARID5B, ARL1, ARL14EP, ARL2BP, ARL3, ARL4D, ARL6IP4, ARLN, ARMC1, ARMC8, ARMCX1, ARMCX2, ARPC3, ARPC4, ARPC5, ARRDC1, ARSK, ASF1B, ASH1L, ASIC1, ASNSD1, ATAD2, ATCAY, ATG5, ATG9A, ATL2, ATN1, ATP13A1, ATP1A2, ATP1A3, ATP1B1, ATP2A2, ATP2B4, ATP5F1C, ATP5F1D, ATP5IF1, ATP5MC1, ATP5MC2, ATP5MC3, ATP5MF, ATP5MJ, ATP5PB, ATP5PF, ATP5PO, ATP6V0B, ATP6V0C, ATP6V0D1, ATP6V1F, ATP6V1G2, ATP8B1, ATP9A, ATRAID, ATRX, ATXN10, ATXN1L, ATXN2L, AUH, AURKAIP1, AURKB, AVIL, AZI2, B3GALNT1, B3GNT9, B4GALNT1, BABAM1, BAG2, BAG6, BAHD1, BAIAP2L1, BAIAP2L2, BANF1, BANK1, BAZ1B, BAZ2A, BBS1, BBS10, BBX, BCAS1, BCAS2, BCCIP, BCL2L2, BCL7C, BCL9, BEST4, BET1, BICDL2, BID, BLOC1S1, BLOC1S6, BLVRA, BMERB1, BMPR1A, BMS1, BNC2, BOC, BOD1, BOD1L1, BOLA1, BOLA3, BPNT2, BPTF, BRD10, BRD4, BRIX1, BRK1, BRMS1L, BTBD9, BTF3L4, BTN3A1, BTN3A3, BTNL3, BTNL8, BUB1, BUB1B, BUB3, BUD31, BZW1, C11orf52, C11orf58, C12orf57, C14orf119, C14orf132, C17orf78, C18orf21, C18orf32, C19orf53, C1QB, C1QBP, C1QC, C1QTNF3, C1R, C1S, C1orf115, C1orf198, C1orf216, C1orf53, C22orf39, C2CD2L, C3, C3AR1, C3orf18, C3orf38, C5orf24, C6orf136, C6orf47, C6orf89, C7, C9orf152, CA14, CA2, CA4, CAB39, CACFD1, CACNA1C, CACNA1H, CACNA2D1, CACYBP, CAD, CADM4, CALCOCO1, CALD1, CALM2, CALR, CALU, CAMLG, CAMSAP1, CAMSAP3, CAP1, CAP2, CAPN15, CAPN5, CAPZA1, CAPZA2, CARD11, CARD16, CARMIL1, CARMIL2, CARTPT, CASP1, CASQ2, CAV1, CAV2, CAVIN1, CAVIN2, CBL, CBLC, CBX7, CBY1, CC2D1A, CC2D2A, CCAR2, CCDC102A, CCDC136, CCDC152, CCDC68, CCDC69, CCDC88C, CCDC9, CCDC90B, CCL5, CCNA2, CCNB1, CCNB2, CCNC, CCNF, CCNL2, CCR1, CCSER2, CCT3, CCT4, CCT5, CCT6A, CCT7, CD109, CD164, CD19, CD2, CD22, CD24, CD244, CD27, CD300A, CD300LF, CD34, CD37, CD3D, CD3E, CD4, CD5, CD53, CD6, CD74, CD79A, CD81, CD86, CD99L2, CDC123, CDC20, CDC42, CDC42BPB, CDC42SE2, CDCA2, CDCA5, CDCA8, CDH1, CDH17, CDH2, CDH5, CDHR5, CDIN1, CDK1, CDK4, CDK5R2, CDKN1A, CDKN2B, CDKN3, CDON, CDR2L, CDT1, CDX1, CEBPE, CELF4, CELSR2, CENPE, CENPF, CENPK, CENPM, CEP170, CEP170B, CEP350, CEP55, CEP68, CERS4, CETN2, CFAP36, CFAP68, CFL2, CGN, CGRRF1, CHAF1A, CHAF1B, CHCHD1, CHD6, CHD8, CHERP, CHMP2A, CHMP4B, CHMP5, CHN1, CHRFAM7A, CHRNA7, CHRNB2, CHST10, CHST14, CHUK, CHURC1, CIAO2A, CIAO2B, CIB1, CIBAR1, CISD2, CKAP2L, CKAP5, CKS1B, CLASP1, CLASP2, CLC, CLCN2, CLDN4, CLDN7, CLEC16A, CLIC1, CLIC4, CLIP1, CLIP2, CLIP3, CLIP4, CLMP, CLPP, CLRN3, CLSPN, CLSTN1, CMC1, CMSS1, CNIH1, CNN1, CNOT1, CNRIP1, CNTN1, COA1, COA5, COA6, COBL, COL12A1, COL14A1, COL16A1, COL18A1, COL1A1, COL1A2, COL21A1, COL3A1, COL4A1, COL4A2, COL5A1, COL5A2, COL6A1, COL6A2, COL6A3, COL8A1, COMMD10, COMMD2, COMMD3, COMMD5, COMMD6, COMMD8, COPRS, COPS3, COPS8, COPS9, COPZ1, COPZ2, CORO1A, CORO1B, CORO1C, CORO7, COX14, COX4I1, COX5B, COX6A1, COX6B1, COX7A2, COX7B, COX7C, COX8A, COXFA4, COXFA4L3, CPED1, CPLX2, CPO, CPSF1, CPT2, CPTP, CR2, CRAMP1, CRB3, CRBN, CREBBP, CRELD2, CRIPT, CRISPLD1, CRMP1, CRTAP, CRTC3, CRYL1, CSF2RA, CSPG4, CSRP1, CTAGE9, CTBP1, CTDP1, CTIF, CTNNA2, CTNND1, CTSZ, CTTN, CUEDC1, CUEDC2, CWC15, CXADR, CXCL1, CXCL10, CXCL11, CXCL3, CXCL9, CXCR1, CXCR2, CYB561A3, CYB561D2, CYB5R1, CYBB, CYC1, CYP2C19, CYP2C9, CYP51A1, CYTIP, DACT3, DAG1, DAPK2, DARS2, DCAF1, DCAF11, DCAF13, DCAF5, DCBLD2, DCHS1, DCLK1, DCN, DCP1B, DCTN3, DCTN6, DCTPP1, DCXR, DDIAS, DDR1, DDR2, DDX3Y, DDX50, DDX54, DEFA5, DEGS1, DEGS2, DENND10, DENND1C, DENND5A, DEPDC1, DERA, DERL3, DES, DGKQ, DHCR24, DHRS11, DHX38, DHX40, DHX9, DIMT1, DIP2A, DIP2C, DIPK1B, DIPK2B, DIXDC1, DKC1, DLG2, DLG4, DLG5, DLGAP4, DMAC1, DMD, DMPK, DMTF1, DNAAF9, DNAH1, DNAJA3, DNAJC19, DNAJC24, DNAJC8, DNER, DNM2, DOCK2, DOCK3, DOCK8, DOK4, DOLPP1, DORIP1, DOT1L, DPF2, DPH2, DPH5, DPM1, DPM3, DPP3, DPP6, DPP9, DPT, DPY30, DPYSL3, DRG1, DSC2, DSG2, DSP, DST, DSTN, DSTYK, DTX3, DTX3L, DTYMK, DUSP11, DUSP22, DUSP23, DYNC1H1, DYRK2, DZIP1, EAPP, EBAG9, EBF4, EBNA1BP2, ECI1, ECPAS, ECT2, EDC4, EEF1A1, EEF1A2, EEF1B2, EEF1D, EEF1G, EFCAB7, EFEMP2, EFS, EGFR, EHBP1, EHBP1L1, EHD2, EHD3, EHMT1, EID1, EIF1AY, EIF2B3, EIF3B, EIF3E, EIF3H, EIF3I, EIF4A2, EIF4A3, EIF4G1, EIF5AL1, ELF2, ELOVL1, ELP2, EMB, EMC7, EMC8, EMG1, EMILIN1, EML1, ENOPH1, ENPP1, ENTPD5, ENY2, EP300, EP400, EPB41L4B, EPCAM, EPHA2, EPM2A, EPN1, EPPK1, EPRS1, EPS8L3, ERBB2, ERBB3, ERC1, ERGIC2, ERH, ERICH4, ERLEC1, ERN2, ERP44, ESPN, ESRP1, ESRRA, ETHE1, ETV1, ETV7, EVC, EXO1, EXOC5, EXPH5, EXT1, EXTL2, EXTL3, EZH1, EZH2, EZR, F11R, FABP4, FAM110A, FAM111B, FAM13C, FAM171B, FAM193A, FAM204A, FAM20B, FAM219A, FAM229B, FAN1, FANCD2, FANCI, FARSA, FASLG, FAT1, FAT4, FAXDC2, FBLN1, FBP1, FBRS, FBXL2, FBXL7, FBXO17, FBXO30, FBXO4, FCER1G, FCGR2B, FCGR2C, FCGR3B, FCRL1, FCRLA, FDCSP, FDPS, FERMT2, FERRY3, FEV, FEZ1, FGD2, FGF2, FGFR1, FHIP2A, FHL3, FILIP1, FIS1, FKBP10, FKBP11, FKBP7, FLNA, FLNB, FLNC, FMNL1, FMO4, FN1, FNBP1, FNTA, FOLR2, FOXD2, FOXJ2, FOXM1, FOXO3, FOXO3B, FOXP2, FRMD4A, FRY, FSTL1, FSTL5, FTH1, FUNDC2, FUT3, FUT6, FXYD6, FYCO1, FZD5, GABARAPL2, GABBR1, GADD45GIP1, GAK, GALE, GALNT16, GAMT, GAP43, GAS7, GATA6, GATAD2A, GATAD2B, GBA1, GBA3, GBF1, GBP1, GBP2, GBP4, GCHFR, GCN1, GET3, GFPT2, GGH, GGT1, GGTLC2, GIGYF2, GIMAP4, GIMAP7, GINS2, GINS4, GIPC1, GIPC2, GJB2, GK, GK3, GLG1, GLI2, GLI3, GLIS2, GLMN, GLRB, GLRX3, GLUD1, GLUD2, GMFB, GNA11, GNA13, GNAO1, GNB2, GNB5, GNG11, GNG12, GNG13, GNG3, GNL2, GOLGA3, GOLGA7, GOLGB1, GOLM1, GOLPH3L, GOLT1B, GON4L, GPALPP1, GPC6, GPM6A, GPM6B, GPN1, GPN3, GPR34, GPR35, GPR39, GPRASP1, GPRASP2, GPRC5B, GPSM3, GRAMD4, GRB10, GRB7, GRHL2, GRIK3, GRIK5, GRWD1, GSDME, GSK3A, GSS, GTF3C1, GTPBP4, GTSE1, GUCA2A, GUCA2B, GUCY1A1, GUCY1B1, GUCY2C, GUK1, GYG1, H2AX, HAND1, HAND2, HAX1, HBA2, HBB, HCFC1, HCFC2, HCLS1, HDAC4, HDGFL3, HDHD5, HECTD2, HECTD4, HELZ, HERC1, HERC2, HGS, HHLA2, HIGD2A, HIP1, HIP1R, HIPK3, HIRA, HJURP, HM13, HMCN1, HMGA1, HMGCR, HMGCS1, HMGN2, HMGN4, HNF1A, HNF1B, HNF4A, HNRNPM, HNRNPU, HNRNPUL2, HOXA13, HOXB13, HOXD10, HOXD11, HPF1, HPS1, HROB, HSBP1, HSD17B6, HSPA1A, HSPA1B, HSPA2, HSPB2, HSPB6, HSPB7, HSPB8, HSPE1, HSPG2, HTATIP2, HTR3E, HTRA1, HTT, HUWE1, HVCN1, HYOU1, HYPK, ICA1L, ICE2, IDI1, IDO1, IFI35, IFI44, IFI44L, IFT20, IFT22, IFT38, IFT80, IFT81, IGF2R, IGFBP7, IGSF11, IKZF1, IL10RB, IL12RB1, IL33, IL6ST, ILF3, ILK, IMMP1L, INA, INAVA, INCENP, INF2, ING4, INPP4A, INPP5D, INSM1, INSR, INTS1, IPO4, IPO7, IRAG1, IRF6, ISCA1, ISCA2, ISCU, ISLR, ITGA3, ITGA7, ITGAL, ITGB1BP1, ITPR1, JAGN1, JAM2, JAM3, JAZF1, JCAD, JCHAIN, JMY, JPH2, JPH3, JPT1, JTB, JUP, KANK2, KAT6B, KAT7, KATNAL1, KATNBL1, KATNIP, KBTBD3, KCND1, KCND2, KCNJ13, KCNJ8, KCNK3, KCNMA1, KCNMB1, KCTD20, KCTD7, KDF1, KDM2A, KDM3B, KDM5D, KGD4, KIAA1671, KIDINS220, KIF11, KIF13B, KIF14, KIF15, KIF18B, KIF1A, KIF23, KIF3B, KIF4A, KIF5A, KIF5B, KIFC1, KIFC3, KIRREL1, KIZ, KLC1, KLHDC3, KLHL22, KLHL23, KLHL5, KLHL6, KLRK1, KMT2A, KRABD3, KRCC1, KRT18, KRT8, KRTCAP2, KRTCAP3, L1CAM, LAIR1, LAMA4, LAMA5, LAMB2, LAMB3, LAMC1, LAMTOR1, LAMTOR4, LAMTOR5, LANCL1, LAPTM5, LARP1, LARP4B, LARP6, LASP1, LATS1, LAX1, LCK, LCP1, LDB1, LDB2, LEMD2, LENG8, LENG9, LETM1, LGALS3, LGALS4, LHFPL6, LILRB4, LIMA1, LIMCH1, LIMD2, LIMS1, LIMS2, LIX1, LIX1L, LLGL2, LMAN2, LMNB2, LMO3, LMO7, LMOD1, LPL, LRBA, LRCH2, LRIG1, LRRC1, LRRC19, LRRC20, LRRC25, LRRC8D, LRRK2, LRRTM1, LSM2, LSR, LST1, LTAP1, LTB, LTBP3, LUZP1, LY9, LYNX1, LYPLA1, LYPLA2, LYRM1, LYSET, LZTFL1, LZTS2, MACF1, MACROH2A1, MAD2L1, MAD2L1BP, MAGED2, MAGED4B, MAGEE1, MAGEF1, MAGEH1, MAN1C1, MANF, MAOB, MAP1A, MAP2, MAP2K2, MAP3K11, MAP3K20, MAP3K3, MAP4, MAP4K1, MAP4K3, MARCHF2, MARCKSL1, MARF1, MARK2, MARVELD3, MAST2, MAST3, MATCAP1, MBNL2, MBOAT7, MCAM, MCL1, MCM10, MCM2, MCM3AP, MCM5, MCM7, MCRIP1, MCRIP2, MDC1, MECP2, MED11, MED12, MEDAG, MEGF8, MEIS1, MEIS2, MEP1A, MEP1B, METTL1, METTL5, MFSD2B, MGA, MGAT4A, MGAT4B, MGLL, MGP, MIA2, MICALL1, MICU2, MIDEAS, MIEN1, MIGA2, MINDY2, MINK1, MISP, MKI67, MLLT1, MLX, MMADHC, MMRN2, MOB1B, MOB4, MOCS2, MORF4L1, MORN5, MOV10, MPC2, MPDU1, MPDZ, MPP2, MRAS, MRC2, MRFAP1L1, MRGPRF, MRNIP, MRPL1, MRPL11, MRPL12, MRPL13, MRPL14, MRPL22, MRPL27, MRPL3, MRPL32, MRPL4, MRPL40, MRPL43, MRPL46, MRPL47, MRPL49, MRPL52, MRPL54, MRPL57, MRPL9, MRPS11, MRPS12, MRPS15, MRPS22, MRPS23, MRPS24, MRPS27, MRPS28, MRPS34, MRPS35, MRTO4, MS4A1, MS4A4A, MS4A6A, MSMO1, MSN, MSRB3, MT1F, MT1G, MT1M, MTCH2, MTFP1, MTFR1L, MTHFD1, MTIF3, MTMR3, MTMR6, MTR, MTSS2, MTURN, MVP, MXRA8, MYBBP1A, MYBL2, MYCBP, MYCBP2, MYDGF, MYH10, MYH11, MYH14, MYH9, MYL12A, MYL12B, MYL9, MYLK, MYO10, MYO15B, MYO18A, MYO1D, MYO1F, MYO5B, MYO7B, MYOCD, MYT1L, NAA10, NAA20, NAA25, NAA60, NACAD, NALCN, NAP1L1, NAP1L3, NAT1, NAT10, NBEA, NCAM1, NCAPD2, NCAPG2, NCAPH, NCKAP5L, NCOA6, NCOR1, NCS1, NDC80, NDE1, NDFIP2, NDRG1, NDRG4, NDUFA1, NDUFA11, NDUFA13, NDUFA2, NDUFA5, NDUFA6, NDUFA7, NDUFA9, NDUFB1, NDUFB5, NDUFB6, NDUFB7, NDUFB8, NDUFB9, NDUFS2, NDUFS3, NDUFS4, NDUFS7, NDUFV1, NECAB1, NEDD8, NEFL, NEGR1, NEK10, NEK2, NEK7, NEK9, NELFE, NEO1, NEXN, NF1, NFAM1, NFATC4, NFIC, NFIX, NFKBIB, NFU1, NGB, NGEF, NHERF1, NHP2, NHSL2, NHSL3, NIBAN1, NIPBL, NKAPD1, NKIRAS1, NKTR, NLGN2, NLGN3, NMD3, NME1, NME4, NOC2L, NOL6, NOP2, NOP58, NOSIP, NOTCH1, NOTCH2, NPM1, NPR2, NPR3, NPTXR, NR2F6, NR3C2, NR4A1, NR4A2, NRAS, NREP, NRG2, NRN1, NRP2, NRXN1, NSD1, NSDHL, NSG2, NSL1, NSMCE3, NTM, NUBP2, NUCKS1, NUDCD1, NUDCD2, NUGGC, NUP188, NUP35, NUP42, NUP54, NUSAP1, NXN, NXPE3, NXPE4, NXT2, OBSL1, OGFOD1, OGN, OIT3, OLFML1, OMD, OR2W3, ORC1, ORC4, OS9, OSBPL2, OST4, OSTC, OSTF1, OSTM1, OTOP2, OTULINL, OVCA2, P2RX4, P2RY10, P3H1, P3H3, PA2G4, PABPC5, PACS1, PACSIN3, PAIP2, PAK1IP1, PAK4, PALLD, PALMD, PAM, PAPSS2, PARP12, PARP4, PARPBP, PAX5, PBK, PBLD, PBRM1, PBX2, PBX3, PBXIP1, PCDH1, PCDHB10, PCID2, PCK2, PCLAF, PCMTD1, PCNA, PCNP, PCNX1, PCNX3, PCP4L1, PCSK7, PDCD10, PDCD11, PDCD2, PDCD6, PDE1A, PDE2A, PDE5A, PDGFRB, PDIA3, PDIA4, PDIA6, PDLIM1, PDLIM3, PDLIM4, PDLIM7, PDPK1, PDZD11, PDZD4, PDZRN3, PDZRN4, PEA15, PEG3, PELI3, PENK, PEX11B, PEX2, PEX3, PFAS, PFDN5, PFDN6, PGAP2, PGGT1B, PGLS, PGM5, PGR, PHB1, PHB2, PHC1, PHF21A, PHF5A, PHF8, PHIP, PHLDA3, PHLDB2, PHLPP1, PHLPP2, PHOX2B, PHRF1, PHYH, PI4KA, PIDD1, PIGR, PIGY, PILRB, PIP4K2B, PIP4P2, PIP5K1C, PIRT, PITPNB, PITPNM1, PJA2, PKD1, PKD2, PKMYT1, PKP2, PLA2G12B, PLA2G7, PLCE1, PLCG2, PLCL1, PLD1, PLEC, PLEKHA6, PLEKHG6, PLEKHH1, PLEKHJ1, PLEKHO1, PLIN1, PLK1, PLK4, PLP1, PLPP6, PLPP7, PLPPR2, PLPPR5, PLS1, PLXNA2, PLXNB2, PMP22, PNMA1, PNO1, PNOC, PODN, POGLUT2, POGZ, POLA2, POLD4, POLE3, POLG, POLK, POLR1A, POLR1C, POLR1F, POLR2H, POLR2K, POM121, POPDC1, POPDC2, POR, POT1, POU2F2, POU6F1, PPA2, PPAN, PPARG, PPCS, PPFIBP1, PPIA, PPIB, PPIH, PPIL1, PPP1CA, PPP1R12A, PPP1R12B, PPP1R16A, PPP1R1A, PPP1R1B, PPP1R8, PPP3CB, PPT1, PRAC2, PRC1, PRDM6, PRDM8, PRDX2, PRDX3, PRDX4, PRDX6, PRELID1, PRICKLE2, PRKAG1, PRKCD, PRKCZ, PRKD3, PRNP, PROSER2, PRPF40B, PRPF8, PRPH, PRR14L, PRR5L, PRRC2A, PRRC2B, PRRC2C, PRRG2, PRSS3, PRSS8, PSD, PSD4, PSEN1, PSIP1, PSMA1, PSMA2, PSMA3, PSMA5, PSMA6, PSMA7, PSMB1, PSMB4, PSMB6, PSMB8, PSMB9, PSMC3, PSMC6, PSMD10, PSMD11, PSMD13, PSMD14, PSMD7, PSMD8, PSMD9, PSME1, PTBP1, PTBP2, PTBP3, PTGES3, PTGFRN, PTGIS, PTGS1, PTK2B, PTK6, PTPMT1, PTPN14, PTPN3, PTPN6, PTPN7, PTPRCAP, PTPRF, PTPRH, PTPRM, PTPRN, PTPRS, PTPRZ1, PTRHD1, PTTG1, PUM3, PUS1, PXDN, PYCARD, QKI, RAB11FIP1, RAB11FIP2, RAB11FIP4, RAB17, RAB18, RAB23, RAB25, RAB31, RAB32, RAB33B, RAB34, RAB4B, RAB5IF, RAC2, RACK1, RAD51, RAD51AP1, RAD54L, RAI1, RAI2, RALGAPB, RALY, RAMP1, RAN, RANBP1, RAP1A, RAPGEF2, RASAL3, RASGRP4, RASSF5, RASSF8, RBFOX2, RBKS, RBM10, RBM47, RBPMS, RBPMS2, RBX1, RCHY1, RCN2, RCOR1, RCOR3, RECK, RECQL4, REEP1, REG3A, RER1, RERG, REV3L, RGS10, RGS4, RHBDL2, RHEB, RHOB, RHOC, RHOH, RHOJ, RHOQ, RHOT1, RILP, RIMKLA, RIMKLB, RIOK3, RIPOR1, RLIG1, RNASE1, RNASEH2A, RND2, RNF128, RNF14, RNF150, RNF180, RNF181, RNF213, RNF216, RNF38, RNF40, RNF43, ROBO4, ROCK1, RPAIN, RPAP3, RPL10, RPL13, RPL15, RPL18, RPL18A, RPL19, RPL23A, RPL24, RPL29, RPL3, RPL32, RPL34, RPL35, RPL35A, RPL36, RPL37, RPL38, RPL41, RPL5, RPL6, RPL7A, RPL8, RPLP0, RPP21, RPRD1A, RPRD2, RPS10, RPS11, RPS13, RPS19, RPS19BP1, RPS20, RPS21, RPS25, RPS3, RPS3A, RPS5, RPS6, RPS6KA1, RPS6KC1, RPS8, RRAGB, RRBP1, RREB1, RRM1, RRM2, RRP1, RRP36, RRP9, RSF1, RSL1D1, RSL24D1, RTL5, RTL8B, RTN1, RUNX3, RUSC2, RUVBL2, RWDD1, RYK, S100A8, S100A9, S100B, SACK1E, SACK1H, SAE1, SAFB, SAFB2, SALL2, SAMD13, SAMD4B, SAMTOR, SARNP, SART1, SART3, SASH1, SASH3, SATB2, SCAF1, SCAND1, SCARA3, SCD5, SCG3, SCHIP1, SCN3B, SCN7A, SCO2, SCOC, SCRIB, SCRN1, SDC2, SDC3, SDF2L1, SDHAF3, SDHB, SEC31B, SEC61A1, SELENOF, SELENOM, SELENOP, SELENOT, SELPLG, SEMA3A, SEMA3C, SEMA4C, SEMA4G, SENP7, SEPHS2, SEPTIN1, SEPTIN7, SERF2, SERINC2, SERPING1, SETBP1, SETD5, SF3B3, SF3B5, SFT2D1, SFXN1, SGCB, SGCD, SGCE, SGK2, SGSM2, SGTB, SH2D1A, SH2D3A, SH2D7, SH3BGRL, SH3BGRL2, SH3PXD2B, SHLD2, SHROOM1, SIK1, SINHCAF, SIPA1L3, SIRT7, SIT1, SIX5, SKA3, SKP1, SLAMF8, SLC12A9, SLC16A2, SLC23A3, SLC24A3, SLC25A10, SLC25A11, SLC25A25, SLC25A39, SLC26A6, SLC2A4, SLC35A2, SLC35D2, SLC39A5, SLC41A1, SLC43A1, SLC44A1, SLC44A4, SLC4A4, SLC51A, SLC51B, SLC52A2, SLC60A1, SLC6A8, SLC7A14, SLC8A1, SLC8A2, SLC8B1, SLC9A3, SLIRP, SLIT2, SLIT3, SLK, SLMAP, SMAGP, SMARCA1, SMARCA4, SMC2, SMCR8, SMIM11, SMIM29, SMO, SMPDL3A, SMTN, SNAP25, SNAPC4, SNAPIN, SNCA, SNRNP200, SNRPB2, SNRPD1, SNRPD2, SNRPE, SNRPG, SNU13, SNX17, SOBP, SON, SORBS1, SORBS2, SORCS1, SORL1, SOWAHA, SOWAHB, SOX10, SOX15, SPARCL1, SPART, SPC25, SPCS1, SPCS2, SPEG, SPEN, SPHK2, SPINT1, SPIRE2, SPPL2A, SQLE, SRC, SRCAP, SREK1IP1, SRF, SRGAP2, SRP14, SRP9, SRPK1, SRPRB, SRPX, SRRM2, SRSF11, SRSF3, SRSF7, SSB, SSPN, SSR2, SSR3, SSRP1, ST13, ST14, ST6GALNAC5, STAP1, STAT1, STAT5B, STK11, STK16, STOML2, STON1, STX1B, STX2, STX3, STXBP1, STXBP2, SUB1, SUGP2, SULF1, SULT1B1, SULT4A1, SUMO1, SUMO2, SUN2, SUPT4H1, SUPT6H, SVIL, SYDE1, SYN2, SYNE1, SYNE2, SYNGAP1, SYNGR1, SYNPO2, SYPL2, SYT1, SYT11, SYTL2, SZT2, TACC1, TACC2, TADA1, TAF1, TAF15, TAF1C, TAF9, TAF9B, TAGLN3, TANK, TAOK1, TAOK2, TAP1, TAPBP, TARBP2, TBC1D1, TBC1D10C, TBKBP1, TBPL1, TCAIM, TCEA2, TCEAL1, TCEAL4, TCEAL7, TCEAL8, TCF4, TCF7L1, TDP2, TEAD1, TEPSIN, TES, TEX264, TGFA, TGFB1I1, TGFBR2, TGFBR3, THAP4, THBS2, THOC7, THYN1, TIA1, TIMM17A, TIMM8B, TIMP2, TIMP3, TJP2, TJP3, TKFC, TLN1, TLN2, TLR9, TM6SF2, TMBIM6, TMC8, TMED2, TMEM106C, TMEM109, TMEM126A, TMEM126B, TMEM127, TMEM130, TMEM131, TMEM131L, TMEM134, TMEM14B, TMEM164, TMEM176A, TMEM176B, TMEM179B, TMEM183A, TMEM200B, TMEM214, TMEM218, TMEM219, TMEM236, TMEM245, TMEM25, TMEM258, TMEM267, TMEM33, TMEM35A, TMEM45B, TMEM47, TMEM53, TMEM54, TMEM59L, TMEM63B, TMEM64, TMOD2, TMSB4Y, TMTC2, TNFAIP8, TNFRSF17, TNFSF12, TNIP1, TNK1, TNRC6A, TNS1, TNS2, TOM1L2, TOMM22, TOMM40, TOMM5, TOMM6, TOMM70, TOP1, TOP2A, TOR1AIP1, TOR2A, TOX3, TP53BP1, TPD52, TPM2, TPR, TPT1, TPX2, TRAF3IP2, TRAFD1, TRAPPC13, TRAPPC3, TRERF1, TRIB1, TRIM11, TRIM21, TRIM23, TRIM58, TRIO, TRMT112, TRNAU1AP, TRPM5, TRPS1, TRRAP, TRUB1, TRUB2, TSC1, TSHZ3, TSPAN18, TSPAN2, TSPAN3, TSPAN8, TSPO, TSPYL4, TSPYL5, TSR1, TTBK2, TTC28, TTC33, TTC7B, TTK, TTLL12, TTPA, TUBB3, TUBB6, TUBG2, TUFM, TUG1, TULP3, TUSC2, TXN2, TXNDC9, TYROBP, UBA2, UBA3, UBE2B, UBE2C, UBE2N, UBE2O, UBE2Q2, UBE2T, UBE2V2, UBE2W, UBL5, UBN2, UBR3, UBR4, UBR5, UCHL1, UGGT1, UGT1A10, UGT1A8, UHRF1, ULK2, ULK3, UNC93B1, UPF1, UQCC3, UQCR10, UQCR11, UQCRC1, UQCRC2, UQCRFS1, UQCRH, UQCRQ, URB1, USF3, USH1C, USP19, USP34, USP47, USP9X, USP9Y, UTP11, UTP20, UTP6, UTY, UVRAG, UXT, VAMP8, VAV3, VBP1, VCF2, VCL, VDAC3, VDR, VILL, VIPR1, VIPR2, VPS13D, VPS25, VSIG10, VSTM4, WAS, WDFY4, WDR35, WDR62, WIPF1, WIZ, WNK1, WWP2, XBP1, XPO4, XPO5, YLPM1, ZBTB4, ZBTB40, ZBTB47, ZBTB7B, ZBTB7C, ZC2HC1A, ZC3H4, ZC3H7B, ZCCHC10, ZCCHC12, ZCCHC17, ZCCHC9, ZDHHC17, ZDHHC23, ZEB1, ZFAND1, ZFAND6, ZFHX3, ZFHX4, ZFP28, ZFP90, ZFTA, ZGPAT, ZMAT1, ZMIZ1, ZMIZ2, ZMYND11, ZNF154, ZNF236, ZNF25, ZNF280D, ZNF302, ZNF304, ZNF318, ZNF32, ZNF367, ZNF37A, ZNF407, ZNF451, ZNF511, ZNF512, ZNF521, ZNF532, ZNF548, ZNF592, ZNF614, ZNF627, ZNF646, ZNF687, ZNF691, ZNF787, ZNHIT1, ZNRF2, ZRANB1, ZRANB2, ZSCAN26, ZWILCH, ZYX, ZZEF1
